Gene lists read by software from the paper's tables and supplementary files (Rummagene). Names were converted to human gene symbols, whatever the organism studied; row order is not kept.

Genes (11): BRCA1, HSPA8, NDUFS6, HSPA1B, NDUFB2, NDUFA10, NDUFS7, FANCM, HSPA1A, SUZ12, ATP6V0A4
Column: msystems.00206-24-s0003.xlsx-Sheet1-Table_S1_Primers_used_in_this_study

Paper: PMC11019886
